Paper: PMC6258126
Gene lists read by software from the paper's tables and supplementary files (Rummagene). Names were converted to human gene symbols, whatever the organism studied; row order is not kept.

Column: pone.0207824.s003.xlsx-GenAssoc-SYMBOL
Caption: in this region. The 32 associations exceeding the suggestive level can be found in **S3 Table**  GenAssoc.The most significant results of the genome-wide association scan.(XLSX)  Click here for additional data file
Genes (11): COQ6 ENTPD5 FAM161B GRIN2B KBTBD12 KCNS3 MAD1L1 PTGR2 PTPRG SPOP ZNF410
